Source: Rummagene, which extracts columns of genes from supplementary tables. Genes are given as human symbols even where the study used another organism, and not in the table's order.

Genes (15): CXCL8, IFNG, IFNGR1, IL10, IL13, IL17A, IL1B, IL1R1, IL1R2, IL2, IL4, IL6, NFKB1, NFKB2, TNF
Column: v1.xml-Table_4-Gene

Paper: PMC3927406
